Paper: PMC8989831
Gene lists read by software from the paper's tables and supplementary files (Rummagene). Names were converted to human gene symbols, whatever the organism studied; row order is not kept.

Column: Table2.XLSX-Sheet1-Unnamed_1
Caption: Click here for additional data file
Genes (342): ABT1 ZNF160 TP53 PRKAB1 EXOSC5 ARID1A PRKAA1 FILIP1 NRAS BIRC2 NOTCH2 CDKN2A PUS1 NDUFV1 CTSL CYP2A6 CDK4 PAX6 ZBTB20 MAPK14 SPEG TNF EGFR FKBP2 ERBB3 PPARG ITGA5 PTOV1 CA1 IGFBP7 EPHA10 RAD23A AKR1C3 RPS26 NDUFA2 BCL2L1 MIA ALDH7A1 JAK3 BMP7 BRD2 TNFSF9 EPHA8 EPHA2 CNPY2 MAPK1 KISS1 MT2A PPIC EPHX3 HNRNPL MLKL TRRAP TNK2 ADRB2 SNX5 EBI3 SPRR2A CD44 BAP1 MX1 ARL6IP5 PSCA PDGFRB KRT8 ERCC1 ZNF559 MINK1 IL6R COPS7A PRKD2 CDH2 ITGA8 CAV1 ICAM2 TRPM7 TGFA IL1RN PRPF19 MMP10 SPARC GAST AGTR2 PLCE1 WDR46 FGFR2 WEE2 CKB CPSF1 XRCC1 AXIN2 ERBB2 CLN3 BRAF CHEK2 CXCL8 SNRPB TFF1 ALDOB LGALS3 RPL13 ACAD8 MRPL13 TRAP1 RPL15 BMP2 RXRB ADRB1 M6PR KMT2C BIRC5 ALB BRD3 MSH2 LRRC3B BOP1 RANBP10 HSPD1 HRAS HBEGF PGAM1 PTPRF SERPINA1 EPHB4 MYC SELENBP1 SERBP1 TEX14 PRKAA2 CDKN1A PRNP RARB JUN BNIP3 CDKN2D MTHFR MMP2 IL6 PLAGL1 HTR1A MSX1 ECM1 RPS21 PLAU GREM1 ACVR2A ULBP2 SPZ1 MMP9 SCRN1 RORA ATP6V0D2 CTNNB1 ARFGAP2 CTSC ZNF177 ROS1 STK26 HRH4 RBP4 IDH3B CCT7 TBX3 MAPK8 IL1B SMAD4 MSLN ALDH1A3 XRCC3 AFP ECHS1 POLR1H EPHB1 MAP3K9 FST STK11 ZNF593 FHIT POLR3K PRKCB AREG RNF43 RPL18 NBAS NOP56 PLIN2 TYMS SERPINE1 CST7 KRAS ID4 TCHP RRP9 DNMT1 MLH1 TFAP2C ANXA5 MUC1 MBD3L2 CASP10 PYCARD DCBLD2 ING1 RPS15 MUC6 RPS6 KISS1R TTN CLCN3 CTNNA2 SERPINB2 RHOA SNAI1 FYN PTPRG EEF1A1 APEX1 FAM168A BDNF AURKB TUBA1C MAPK3 PHB1 ATR KLF6 BRSK1 MARK1 FBP1 ENO1 ACTC1 TGFBR2 WIF1 TAF15 INSR BID RGS2 ATM DCLK1 IL32 FSD1 NT5E PIK3CA RBP1 BMPR1A AHR ACE CDKN1B CLDN3 REG4 POLE TYMP IGFBP3 ERN1 DNMT3B PRDX5 SLC1A2 THBD KLK10 NAXD NDUFS1 TWIST1 SUCLG1 PTGS2 ALOX5 FCGBP AXL MET PLPP1 CDH1 FGG PTPA BRDT DPAGT1 IRF1 SLC16A3 UBR5 PPP2R1A MRPS18B URM1 RPS6KA3 F2R HOXA2 UMPS GSTP1 IRS2 PTPRT MRPS11 DDB1 HSPB1 GRK6 GKN1 PPIA ERCC2 MUTYH DLC1 RUNX3 APC HSPA8 GMPR2 FADS1 MLF1 SYMPK RPS19 MTSS1 NTRK3 SREBF2 UBXN1 CST1 CHFR TPM3 PA2G4 FAT4 CASP8 TNFRSF9 STAT3 MMP7 KRT20 TIMP3 CA2 APOA1 SOD2 WWOX BMPR1B NOS3 DPYD GLI3 GADD45A TLK2 ITK PREP PDHA1 HMOX1 RARRES1 BLVRB KMT2A EEF1A2 NPM1 XAF1 CCND1 DES HIKESHI TMEM63A

Column: fphar-13-832134.nxml--Gene_name; Table1.XLSX-Sheet1-Unnamed_3
Caption: and human gastric cancer-associated genes were obtained by the online tool Venny 2.1.0 software (**Table 2**)  Gastric cancer-related targets of D. officinale extractBDNFCDKN1AENO1IL1BIL6PTGS2SOD2TNFAFPAHRAKR1C3ALBBCL2L1CCND1CXCL8EGFRHMOX1MAPK1MAPK3MAPK8PPARGPRKCBSERPINE1SNAI1STAT3TP53CASP8ALOX5ATP6V0D2GADD45AGSTP1NOS3NT5EPRDX5HTR1AJUNRPS6CA1CA2CYP2A6DNMT3BFGFR2MT2AACEAGTR2APEX1APOA1ATMBIDBNIP3CAV1CDH1CDK4CHEK2CTSLDNMT1ECM1EEF1A1FYNGASTHRASHSPB1MMP7MUTYHMYCPHBPRKAA1PRNPRGS2RPL13RPS19RPS26SERBP1SERPINA1SREBF2TYMSULBP2CASP10CNPY2ECHS1HSPD1IL32IRS2NPM1PDHA1PLAUPPIARARBRPL18RPS15TGFAUBXN1ZNF593ADRB2
Genes (94): BNIP3 PPIA ADRB2 HSPD1 SOD2 BCL2L1 IRS2 TP53 ATP6V0D2 RGS2 RPS19 CAV1 PDHA1 MMP7 GADD45A IL6 CYP2A6 CASP8 SERPINA1 TYMS RPS15 AHR CXCL8 HSPB1 SERBP1 EEF1A1 TNF NT5E ALB HMOX1 EGFR CASP10 ENO1 AFP APOA1 DNMT3B SREBF2 PRNP MYC MAPK3 RPS26 ATM MAPK8 CCND1 PTGS2 FYN AKR1C3 BID MAPK1 CHEK2 ECHS1 APEX1 CA2 GSTP1 IL1B JUN ECM1 NOS3 FGFR2 PPARG RPL13 PHB1 ULBP2 MUTYH ACE RPS6 HTR1A IL32 BDNF CDKN1A PRKCB GAST PRDX5 CA1 PRKAA1 RARB RPL18 CNPY2 ZNF593 NPM1 STAT3 ALOX5 TGFA UBXN1 SERPINE1 CDH1 DNMT1 HRAS MT2A PLAU SNAI1 CDK4 CTSL AGTR2

Column: Table3.XLSX-Sheet1-Supplementary_Table_3_The_detailed_information_of_PPI_network
Caption: Click here for additional data file
Genes (77): PRDX5 HRAS NPM1 ALB ATM SREBF2 TYMS CASP10 CD40LG APOA1 CHEK2 SERPINA1 GADD45A MAPK8 FYN SERBP1 RPS6 AFP ACE CCND1 NT5E CASP8 RPS15 CAV1 HSPB1 CYP2A6 ADRB2 DNMT1 PTGS2 NOS3 PRKAA1 JUN ZNF593 IL1B HMOX1 IL32 SOD2 MMP7 HTR1A PPARG STAT3 RPL13 DNMT3B SERPINE1 MYC BID BDNF CA2 EEF1A1 BCL2L1 AGTR2 CDK4 PRNP PPIA TGFA MAPK3 IL6 EGFR ENO1 RARB RPS19 CXCL8 AHR PRKCB FGFR2 RPS26 PHB1 SNAI1 GSTP1 IRS2 MAPK1 CDH1 HSPD1 TP53 CDKN1A PLAU RPL18
